Paper: PMC9157157
Source: Rummagene, which extracts columns of genes from supplementary tables. Genes are given as human symbols even where the study used another organism, and not in the table's order.

Column: jkac104_supplementary_table_s4.xlsx-Common_Genes-SUPPLEMENTAL_TABLE_4_-_TRANSCRIPTION_FACTOR_BINDING_SITE_ENRICHMENT_ANALYSIS; jkac104_supplementary_table_s4.xlsx-Liver_Variable_Genes-SUPPLEMENTAL_TABLE_4_-_TRANSCRIPTION_FACTOR_BINDING_SITE_ENRICHMENT_ANALYSIS; jkac104_supplementary_table_s4.xlsx-Kidney_Variable_Genes-SUPPLEMENTAL_TABLE_4_-_TRANSCRIPTION_FACTOR_BINDING_SITE_ENRICHMENT_ANALYSIS
Caption: Click here for additional data file
Genes (64): ZNF354C, FOXI1, MAX, STAT1, E2F1, NFKB1, RUNX1, ZEB1, NFATC2, MEF2A, FOXF2, NR3C1, HOXA5, HNF4A, JUN, SRY, ELK1, ESR1, SRF, ESR2, PPARG, ELK4, EBF1, TP53, NFE2L2, NFYA, SOX9, ARID3A, REST, NR2F1, TF, CEBPA, HLF, FOXD1, FEV, SPIB, NHLH1, PBX1, HNF1A, HINFP, SP1, RELA, REL, NFIL3, FOXA1, CREB1, GABPA, RREB1, INSM1, IRF1, HNF1B, ELF5, TBP, YY1, NKX3-1, FOXO3, USF1, NR4A2, TBXT, TEAD1, SPI1, CTCF, PLAG1, IRF2
